Paper: PMC11331667
Source: Rummagene, which extracts columns of genes from supplementary tables. Genes are given as human symbols even where the study used another organism, and not in the table's order.

Column: 13053_2024_286_MOESM1_ESM.docx-0-ALK
Genes (7): AKT1, ESR1, HRAS, MAP2K1, MET, NTRK1, PTEN

Column: 13053_2024_286_MOESM1_ESM.docx-0-BRAF
Genes (7): CDK4, FGFR1, IDH1, MYC, NTRK2, RB1, RET

Column: 13053_2024_286_MOESM1_ESM.docx-0-EGFR
Genes (7): CTNNB1, FGFR2, IDH2, NFE2L2, NTRK3, ROS1, STK11

Column: 13053_2024_286_MOESM1_ESM.docx-0-ERBB2
Genes (7): DDR2, FGFR3, KEAP1, NKX2-1, NRAS, PDGFRA, TP53

Column: 13053_2024_286_MOESM1_ESM.docx-0-KRAS
Genes (7): DPYD, FGFR4, KIT, NRG1, PIK3CA, POLE, UGT1A1
